Source: Rummagene, which extracts columns of genes from supplementary tables. Genes are given as human symbols even where the study used another organism, and not in the table's order.

Genes (7): C6, C7, C9, C4A, C3, C2, C5
Column: plants-13-00558.nxml-Table_6-B1

Paper: PMC10893439
